Paper: PMC3479099
Gene lists read by software from the paper's tables and supplementary files (Rummagene). Names were converted to human gene symbols, whatever the organism studied; row order is not kept.

Column: pone.0046742.s004.xls-CCT_CI-Unnamed_3; pone.0046742.s003.xls-FECD_Grade_CI-Unnamed_3; pone.0046742.s002.xls-FECD_Binary_CI-Unnamed_3
Caption: discovered in studies on FECD reporting sequence data [13], [14], [20], [39], [40], [55] (**Table S4**)  Results from association tests for CCT, adjusted for age and sex (CCT ∼ age, sex) or for age, sex, and FECD severity grade (worse eye) (CCT ∼ age, sex, FECD severity grade). Effect size is given in µm; otherwise, quantities are as in Table S2.(XLS)  Click here for additional data file
Genes (10): AKAP13, AKAP6, COL5A1, COL8A2, FOXO1, PITX2, SLC4A11, TCF4, ZEB1, ZNF469
